Paper: PMC3130275
Source: Rummagene, which extracts columns of genes from supplementary tables. Genes are given as human symbols even where the study used another organism, and not in the table's order.

Column: gkr104.nxml--Gene
Caption: the GO term GO:0003823 ‘antigen binding’. Cycle 18 cluster 13 461 (Figure 6 and **Table 4**)  Cycle 18 cluster 13 461. Cluster containing sequence which occur chiefly within leucocyte immunoglobulin-like receptor (LIR) genesLILRA6ENSG00000204577LILRA1ENSG00000104972ENSG00000240258ENSG00000170858LILRB1KCNH2LILRA2LILRA4ENSG00000170866AC011515.1
Genes (7): LILRA4, LILRB1, KCNH2, LILRA6, LILRA2, LILRB3, LILRA1

Column: gkr104.nxml--EnsemblID
Genes (10): ZNF492, ZNF254, ZNF100, MAP1B, ZNF493, ZNF85, ZNF738, ZNF431, ZNF107, ZNF724
